Paper: PMC8715127
Source: Rummagene, which extracts columns of genes from supplementary tables. Genes are given as human symbols even where the study used another organism, and not in the table's order.

Column: mmc2.xlsx-Suppl_Table_1-Unnamed_1
Caption: Multimedia component 2
Genes (75): EPHB1 KIT FER EPHA2 EPHB2 RYK TIE1 ROS1 RET FGFR2 TNK1 FRK PDGFRA BLK MUSK NTRK2 EPHB3 STYK1 TXK DDR1 ROR1 BMX EPHA4 EPHA3 TYRO3 LMTK1 MST1R TEC JAK2 MERTK EPHA5 INSR ZAP70 FES SRMS MET NTRK1 NTRK3 FLT1 KDR ROR2 SYK INSRR FGR PTK7 ABL2 EPHB6 EPHA6 EPHA10 FGFR1 JAK1 EPHB4 ITK AXL EPHA8 CSF1R ABL1 CSK FGFR4 FLT3 HCK ALK DDR2 LCK LMTK2 IGF1R PDGFRB LTK TEK EGFR LMTK3 EPHA1 MATK BTK FGFR3
